Paper: PMC13812297
Gene lists read by software from the paper's tables and supplementary files (Rummagene). Names were converted to human gene symbols, whatever the organism studied; row order is not kept.

Column: v1.xml-TABLE_1-Gene
Genes (7): ACTA2 COL1A1 COL3A1 FN1 GAPDH IL10 IL6
